Gene lists read by software from the paper's tables and supplementary files (Rummagene). Names were converted to human gene symbols, whatever the organism studied; row order is not kept.

Genes (7): CYP4X1, MOGAT2, CLCA4, PRKG1, PLA2G2A, GPAT2, GCG
Column: pone.0177014.s005.xlsx-S1_Table-Unnamed_2
Caption: Primers (**S1 Table**)  Primers used for qPCR assays.(XLSX)  Click here for additional data file

Genes (85): ADAM18, CLCA4, IGSF5, TSHZ2, SLC8B1, ZNF622, SMOX, ARSK, RBP5, CFH, TRIM43, SLC38A11, PDGFD, FGF10, OAS1, OR5AS1, SPIRE1, CYP1A1, NPFFR2, MTSS1, PODXL2, MTMR3, GPAT2, LSG1, SLCO3A1, PRRC2C, WSCD2, SLX4IP, MTHFD1L, EEA1, CYP19A1, SUB1, SNCA, VAV3, UBQLNL, SHOC2, OR10AG1, FCGR2B, KRTAP26-1, MOGAT2, PRKG1, ZFP30, OR2L13, FAR2, AREL1, CMKLR1, MGAT5, SPOCK3, ZRANB3, OR2T1, MSRB3, TENT5A, ANKAR, OR4D11, ERI3, CYP4X1, OR52J3, OR5D16, KIT, ADD3, CYP2B6, SRBD1, OR5I1, GRIP1, BOLL, SLC16A7, ZSCAN4, MAN1A2, PDE1C, SLC10A7, FAM216B, HMGCS2, ZEB1, KLF9, TRRAP, PLA2G2A, ADAM9, OR5D18, PCNX2, OR52E2, OR8K5, ANHX, AOC3, CCDC30, BRINP1
Column: pone.0177014.s007.xlsx-S3_Table-Unnamed_12
Caption: detailed in S2 Table.All detected CNV segments were further merged into 540 unique CNVRs (**S3 Table**)  Information of 540 identified CNVRs and gene annotation within the CNVRs retrieved from the Ensembl Genes 84 Database using the Biomart data management system.(XLSX)  Click here for additional data file

Genes (159): IGSF5, PRRC2C, SPOCK3, FARSB, OR4C16, OR52J3, OR5D18, SLC10A7, VAV3, ZEB1, CFHR3, SUB1, SLC38A11, FAR2, PPFIA2, OR4C13, UBQLNL, SHOC2, SNCA, FAHD2B, OR8U3, UGT2B11, SLX4IP, FCGR2B, CYP4F8, PDGFD, OR5M8, GATB, UGT2B10, TRRAP, ARHGEF38, DIS3L2, OR8K3, SCGB2A2, FAHD2A, KLF9, ZSCAN4, UGT2B15, PSMB5, OR1D2, SRBD1, OR5I1, MOGAT2, MSRB3, OR8K5, OR6C6, OR2T8, OR52D1, PARD3B, MAN1A2, CYP2B6, SMOX, OR2T12, GPAT2, AOC3, LCT, DTNB, OR10AG1, TENT5A, FCGR2A, OR5W2, OR5M3, SLC8B1, OR2T1, MGAT5, OR52E2, ARSK, AREL1, HMGCS2, MTMR3, OR2T3, CMKLR1, ADD3, SLC16A7, OR7A5, PODXL2, OR7A10, ADAM9, OR4C46, ERI3, OR8J1, CYP4F2, OR2L5, ADAM18, FGF10, FAM216B, UGT2B4, OR5AC2, TRIM43, UGT2B7, CD163L1, ANKAR, CLCA4, OR8H2, PCNX2, OR2T34, CYP1A1, SLCO3A1, GRIN2C, SLC12A6, KIT, OR2L8, NPFFR2, OR5T2, PLA2G2A, OR2L13, OR5D16, OR5AS1, ANHX, WSCD2, OR5F1, OR8J3, BRINP1, BOLL, UGT2B28, KRTAP26-1, CYP4F12, RNF216, OR8I2, GNPTAB, OR1D5, OR8H1, MTHFD1L, TSHZ2, OR5D13, OR4C11, UGT2B17, GRIP1, CFH, PDE1C, OR2T33, OR7A17, OR5L2, PRKG1, SPIRE1, CYP4X1, CYP4A22, CYP19A1, BBS9, OR2L2, LSG1, MTSS1, SLC9A9, OR2L3, CYP4F11, OR8H3, OR4D11, ZRANB3, CYP4A11, ZFP30, OR52A5, SCGB2A1, ZNF622, RBP5, EEA1, OAS1, CCDC30, ADGRE2, OR5L1
Column: pone.0177014.s007.xlsx-S3_Table-Unnamed_14

Genes (160): OR8H2, OR5L1, DTNB, SUB1, EEA1, OR7A5, GPAT2, UGT2B15, TRRAP, UBQLNL, SLC9A9, SLC10A7, UGT2B10, OR8U3, OR6C6, SHOC2, SLX4IP, GNPTAB, OR2T1, PDGFD, LSG1, OR4C11, OR5W2, MTMR3, CYP1A1, IGSF5, KLF9, OR1D5, AOC3, SPOCK3, FAM216B, DIS3L2, OR5L2, CFH, ZFP30, SLC12A6, ANHX, CYP4A11, ZRANB3, ERI3, OR4C46, CYP4F11, OR52J3, ANKAR, ARSK, MOGAT2, KIT, OR8H1, ZEB1, CYP4A22, OR2L2, ADGRE2, OR5D18, OR2L3, OR8K5, FARSB, SPIRE1, UGT2B28, MAN1A2, OR5D16, CYP19A1, PRRC2C, OR5AC2, OR1D2, OR5D13, UGT2B17, FGF10, OR2T12, OR5F1, FCGR2B, CCDC30, OR2L8, OR5T2, HMGCS2, PSMB5, CLCA4, SLC16A7, OR4C13, VAV3, TSHZ2, FAHD2B, PODXL2, FCGR2A, OR7A10, CMKLR1, BBS9, GRIP1, BRINP1, ZNF622, OR2T34, OR5I1, OR7A17, OR8I2, TENT5A, UGT2B11, SCGB2A2, CYP4X1, OR5M3, CD163L1, MGAT5, OR2T3, OR4D11, AREL1, PARD3B, OR2T33, MSRB3, OR2L5, OR8J1, OR4C16, OR52A5, OR8K3, OR2T8, GATB, CYP4F12, RNF216, ZSCAN4, BOLL, ADAM18, SRBD1, WSCD2, PDE1C, FCGR2C, FAR2, SNCA, MTSS1, OR8J3, LCT, CYP4F8, UGT2B4, PRKG1, MTHFD1L, KRTAP26-1, ADAM9, FAHD2A, SLC8B1, RBP5, ADD3, OR2L13, NPFFR2, PCNX2, UGT2B7, ARHGEF38, CFHR3, SLC38A11, OR52E2, CYP2B6, OR10AG1, OR5AS1, SCGB2A1, OR8H3, CYP4F2, OR52D1, PLA2G2A, PPFIA2, OAS1, OR5M8, GRIN2C, TRIM43, SLCO3A1, SMOX
Column: pone.0177014.s007.xlsx-S3_Table-Unnamed_15

Paper: PMC5417718
